Paper: PMC6785072
Gene lists read by software from the paper's tables and supplementary files (Rummagene). Names were converted to human gene symbols, whatever the organism studied; row order is not kept.

Column: pone.0215789.s001.docx-0-Ipsilateral_Dorsal_fold_change_3d_after_seizure
Caption: [36, 47, 61]. Transcriptional data for each individual gene and region are reported in **S1 Table**  Wnt pathway transcriptional data.Transcriptional data of Wnt genes 3 days after seizure induction, demonstrating fold-change in gene expression in seizure group compared to control.(DOCX)  Click here for additional data file
Genes (9): DKK1, WLS, WNT3, WNT5A, WNT5B, WNT7A, WNT7B, WNT8B, WNT9A
